Gene lists read by software from the paper's tables and supplementary files (Rummagene). Names were converted to human gene symbols, whatever the organism studied; row order is not kept.

Genes (65): ANXA2, ANXA5, AP2M1, AP2S1, ARPC3, ATP6V1B2, ATP6V1F, CAPNS1, CMTM6, CSTB, CTSB, EIF3A, EIF5A, EMP3, FTL, GDI2, GNAI2, GNS, GPX1, GPX4, GRINA, GSTO1, HSP90AA1, HSP90AB1, HSPB1, IFITM3, LAMP1, LGALS1, LILRB1, LTA4H, MACROH2A1, MGAT1, NPC2, PDIA6, PEA15, PICALM, PKM, PPT1, PSAP, PSMA4, PSMA6, RGS2, RSL1D1, S100A11, S100A6, SDCBP, SERF2, SERPINA1, SFPQ, SLC2A3, SNX3, SYNCRIP, TAGLN2, TALDO1, TGFBI, TGOLN2, TIMP1, TKT, TPI1, TPP1, TSPO, VCAN, VIM, VPS35, YWHAH
Column: 41467_2023_37811_MOESM3_ESM.xlsx-Figure_6a-Monocyte_signatures

Genes (25): AKR1B1, APOE, ARL6IP1, BCAP31, CAPZA2, CHD4, CTNNA1, DDOST, HTRA1, IQGAP2, LGALS3BP, LRP11, MEF2A, MORF4L1, NUCB1, PABPC4, POMP, RNASE1, RRBP1, SCARB2, SLC43A3, SRRM2, TACC1, TMBIM6, TREM2
Column: 41467_2023_37811_MOESM3_ESM.xlsx-Figure_6a-Macrophage_signatures

Genes (33): CDC34, CHUK, NFKB1, NFKBIA, PSMA1, PSMA4, PSMA5, PSMB1, PSMB3, PSMB4, PSMB5, PSMB7, PSMB8, PSMC1, PSMC2, PSMC3, PSMC5, PSMC6, PSMD1, PSMD12, PSMD14, PSMD2, PSMD4, PSMD6, PSMD7, PSMD8, PSME1, PSME2, PSME3, RPS27A, UBA52, UBB, UBC
Column: 41467_2023_37811_MOESM3_ESM.xlsx-Figure_6c-FceRI

Genes (44): AHCYL1, CALM1, CDC34, CHUK, IKBKG, JUN, NFKB1, NFKBIA, PAK1, PIK3R2, PPP3CB, PPP3R1, PSMA1, PSMA4, PSMA5, PSMB1, PSMB3, PSMB4, PSMB5, PSMB7, PSMB8, PSMC1, PSMC2, PSMC3, PSMC5, PSMC6, PSMD1, PSMD12, PSMD14, PSMD2, PSMD4, PSMD6, PSMD7, PSMD8, PSME1, PSME2, PSME3, PSME4, RAC1, RPS27A, SHC1, UBA52, UBB, UBC
Column: 41467_2023_37811_MOESM3_ESM.xlsx-Figure_6c-FceRI_1

Genes (34): BIRC2, CD70, CHUK, PSMA1, PSMA4, PSMA5, PSMB1, PSMB3, PSMB4, PSMB5, PSMB7, PSMB8, PSMC1, PSMC2, PSMC3, PSMC5, PSMC6, PSMD1, PSMD12, PSMD14, PSMD2, PSMD4, PSMD6, PSMD7, PSMD8, PSME1, PSME2, PSME3, RPS27A, TNFRSF1A, UBA52, UBB, UBC, UBE2M
Column: 41467_2023_37811_MOESM3_ESM.xlsx-Figure_6c-TNF_receptor

Genes (13): BIRC2, CHUK, CLIP3, FADD, IKBKG, RNF31, RPS27A, TAX1BP1, TNFAIP3, TNFRSF1A, UBA52, UBB, UBC
Column: 41467_2023_37811_MOESM3_ESM.xlsx-Figure_6c-TNF_receptor_1

Genes (39): CHUK, IKBKG, MAP2K1, NFKB1, NFKBIA, NKIRAS1, PSMA1, PSMA4, PSMA5, PSMB1, PSMB3, PSMB4, PSMB5, PSMB7, PSMB8, PSMC1, PSMC2, PSMC3, PSMC5, PSMC6, PSMD1, PSMD12, PSMD14, PSMD2, PSMD4, PSMD6, PSMD7, PSMD8, PSME1, PSME2, PSME3, PSME4, RBX1, RPS27A, SQSTM1, TNIP2, UBA52, UBB, UBC
Column: 41467_2023_37811_MOESM3_ESM.xlsx-Figure_6c-Interleukin_1

Genes (14): ANXA2, BOLA2, CFL1, GSTO1, HSPA9, MIF, MSN, PDCD4, PSME2, RALA, RPLP0, SNRPA1, TALDO1, TYK2
Column: 41467_2023_37811_MOESM3_ESM.xlsx-Figure_6c-Interleukin_12

Genes (60): ABCE1, ADAR, ARIH1, B2M, EIF2AK2, EIF4A1, EIF4A2, EIF4A3, EIF4G1, EIF4G2, FLNB, HERC5, HFE, HLA-A, HLA-DPA1, HLA-DRA, IFI35, IFI6, IFITM1, IFITM2, IFITM3, IFNGR2, IRF3, ISG15, KPNA1, KPNA4, KPNB1, MT2A, MX1, NUP133, NUP153, NUP160, NUP188, NUP205, NUP214, NUP54, NUP62, NUP85, NUP88, PDE12, PIAS1, PIN1, PSMB8, PTPN1, PTPN11, RAE1, RPS27A, STAT1, STAT2, TPR, TRIM25, TRIM26, TRIM38, TRIM8, TYK2, UBA52, UBB, UBC, UBE2E1, VCAM1
Column: 41467_2023_37811_MOESM3_ESM.xlsx-Figure_6c-Interferon

Genes (25): PSMA1, PSMA4, PSMA5, PSMB1, PSMB3, PSMB4, PSMB5, PSMB7, PSMB8, PSMC1, PSMC2, PSMC3, PSMC5, PSMC6, PSMD1, PSMD12, PSMD14, PSMD2, PSMD4, PSMD6, PSMD7, PSMD8, PSME1, PSME2, PSME3
Column: 41467_2023_37811_MOESM3_ESM.xlsx-Figure_6c-Antigen_presentation

Genes (39): ANAPC5, BUB3, CDC16, CDC20, CDC23, CDC26, CDK2, PSMA1, PSMA4, PSMA5, PSMB1, PSMB3, PSMB4, PSMB5, PSMB7, PSMB8, PSMC1, PSMC2, PSMC3, PSMC5, PSMC6, PSMD1, PSMD12, PSMD14, PSMD2, PSMD4, PSMD6, PSMD7, PSMD8, PSME1, PSME2, PSME3, PSME4, PTTG1, RPS27A, UBA52, UBB, UBC, UBE2C
Column: 41467_2023_37811_MOESM3_ESM.xlsx-Figure_6c-Antigen_presentation_1

Genes (45): B2M, CALR, CHUK, CYBA, HLA-A, IKBKG, ITGB5, PSMA1, PSMA4, PSMA5, PSMB1, PSMB3, PSMB4, PSMB5, PSMB7, PSMB8, PSMC1, PSMC2, PSMC3, PSMC5, PSMC6, PSMD1, PSMD12, PSMD14, PSMD2, PSMD4, PSMD6, PSMD7, PSMD8, PSME1, PSME2, PSME3, PSME4, RPS27A, S100A1, SEC61A1, SEC61G, SNAP23, STX4, TAP1, UBA52, UBB, UBC, VAMP3, VAMP8
Column: 41467_2023_37811_MOESM3_ESM.xlsx-Figure_6c-Antigen_presentation_2

Genes (43): ABCE1, ARIH1, EIF2AK2, EIF4A1, EIF4A2, EIF4A3, EIF4G1, EIF4G2, EIF4G3, FLNA, FLNB, HERC5, IRF3, ISG15, KPNA1, KPNA3, KPNA4, KPNB1, MX1, NUP133, NUP153, NUP160, NUP188, NUP205, NUP214, NUP43, NUP54, NUP62, NUP85, NUP88, OAS2, PDE12, PIN1, RAE1, RPS27A, STAT1, TPR, TRIM25, UBA52, UBB, UBC, UBE2E1, UBE2N
Column: 41467_2023_37811_MOESM3_ESM.xlsx-Figure_6c-Antigen_presentation_3

Genes (42): ACTR10, ACTR1A, ACTR1B, AP1S1, AP1S2, AP2M1, AP2S1, CAPZA2, CAPZB, CD74, CLTA, CTSA, CTSB, CTSF, CTSK, DCTN1, DCTN2, DCTN3, DCTN4, DNM3, DYNC1I2, DYNC1LI2, DYNLL1, DYNLL2, HLA-DMB, HLA-DPA1, HLA-DRA, KIF11, KIF20A, KIF2C, KIF5B, KIFAP3, KLC1, RAB7A, SAR1B, SEC24C, SEC31A, TUBA1A, TUBA1B, TUBA1C, TUBB2B, TUBB3
Column: 41467_2023_37811_MOESM3_ESM.xlsx-Figure_6c-MHC_class_I_II_presentation

Genes (118): ANAPC11, ANAPC13, ANAPC4, ANAPC5, ARIH2, ASB1, B2M, BCAP31, BTBD6, CALR, CCNF, CDC16, CDC20, CDC23, CDC26, CDC34, CHUK, CUL1, CUL2, CYBA, FBXL15, FBXO11, FBXO21, FBXW11, FBXW2, FBXW9, HECTD1, HERC5, HLA-A, HLA-C, HLA-F, HSPA5, IKBKG, ITGB5, KCTD6, KEAP1, KLHL20, KLHL21, KLHL22, KLHL9, MIB2, MKRN1, PJA2, PSMA1, PSMA3, PSMA4, PSMA5, PSMB1, PSMB3, PSMB4, PSMB5, PSMB7, PSMB8, PSMC1, PSMC2, PSMC3, PSMC4, PSMC5, PSMC6, PSMD1, PSMD12, PSMD14, PSMD2, PSMD4, PSMD6, PSMD7, PSMD8, PSME1, PSME2, PSME3, PSME4, PSMF1, RBX1, RNF123, RNF126, RNF138, RNF34, RNF7, RPS27A, S100A1, SAR1B, SEC22B, SEC24C, SEC31A, SEC61A1, SEC61G, SIAH1, SNAP23, SPSB2, STX4, TAP1, THOP1, TRAF7, TRIM4, UBA3, UBA52, UBAC1, UBB, UBC, UBE2A, UBE2C, UBE2D4, UBE2E1, UBE2E2, UBE2J1, UBE2L3, UBE2M, UBE2N, UBE2Q2, UBE2V2, UBE3A, UBE3C, UBR1, UBR4, VAMP3, VAMP8, WSB1, WWP1
Column: 41467_2023_37811_MOESM3_ESM.xlsx-Figure_6c-MHC_class_I_II_presentation_1

Paper: PMC10130092
